Paper: PMC9537523 (part 1 of 5)
Source: Rummagene, which extracts columns of genes from supplementary tables. Genes are given as human symbols even where the study used another organism, and not in the table's order.

Column: 41467_2022_33364_MOESM5_ESM.xlsx-Sheet1-gene
Caption: To further characterize the identities of cells in **1**  Supplementary Data 2
Genes (585): ACHE, ACOT7, ACP6, ACTL6B, ADA, ADAMTS3, ADCYAP1, ADD3, ADGRL3, ADGRL4, ADM, AIF1L, AK4, AKAP12, ALCAM, ALPL, AMER2, AMOT, ANGPTL1, ANK2, ANK3, ANKS1B, ANOS1, ANXA2, ANXA5, AP1S2, ARG2, ARHGAP26, ARHGAP29, ARHGEF12, ARL4A, ARL4D, ARPC1B, ARPP21, ASCL1, ASCL2, ASIC4, ATCAY, ATF3, ATOH8, ATP1B1, ATP2B4, ATP6V0E2, ATP8A2, AUTS2, B2M, BAALC, BAZ1A, BDH2, BEX5, BMP7, BMPR1A, BMPR1B, BRINP1, BTBD17, BTG2, C11orf87, C1QTNF4, C1orf21, C22orf42, C6orf141, CA12, CA2, CACNA2D1, CACNG8, CADPS, CALB1, CALD1, CALY, CAMK2B, CAMK2N1, CAMK4, CAPN6, CASP3, CAST, CBFA2T2, CCDC184, CCDC80, CCNB1IP1, CCND1, CCND2, CD82, CD99, CDC42EP3, CDC42EP4, CDCA7L, CDH11, CDH6, CDKN1C, CDKN2D, CDO1, CEACAM21, CELF4, CENPV, CHD5, CHGB, CHL1, CHN2, CHRNA3, CHST1, CHST11, CHST2, CKS2, CLASP2, CLIC1, CLTB, CMTM3, CMTM6, CNN2, CNRIP1, COL11A1, COL2A1, COL4A5, COL4A6, CORO2B, CPLX2, CPNE2, CPNE4, CRABP2, CREB5, CRIP2, CSRP2, CTHRC1, CTSC, CYYR1, DACH2, DCLK1, DCT, DDIT4, DIO3, DIRAS3, DISP2, DKK3, DLG2, DLK1, DLL1, DLX1, DLX2, DMRTA1, DMTN, DNAH11, DNAJC12, DNASE2B, DNM3, DOK5, DPF1, DPF3, DPP6, DPPA4, DSEL, DTD2, DUSP16, EBF1, ECI2, EFEMP1, EFNB1, EFNB2, EFR3B, ELMO1, EMX2, ENC1, ENHO, ENO2, EOMES, EPHA4, EPHA5, ESPN, ETFB, ETV1, EZR, FABP5, FADS1, FAIM2, FAM13C, FAM181A, FAM241B, FAT3, FBLN1, FBN2, FEZF1, FEZF2, FGF14, FGF19, FKBP10, FKBP1B, FN1, FOSB, FOXP2, FRZB, FXYD7, FZD5, GABBR1, GABRA2, GAD1, GADD45A, GADD45G, GAL, GALR1, GAP43, GATM, GCNT1, GDAP1L1, GFRA1, GLIPR2, GLRX, GLUL, GNAL, GNAO1, GNG11, GNG12, GNG5, GNRH1, GPC3, GPC4, GPC6, GPR162, GRIA1, GRIA2, GRIA4, GRID2, GRIN2B, GRIP2, GRM3, GRM5, GSN, GSX2, H1-2, HAT1, HEATR5A, HES6, HEY1, HIVEP3, HLA-C, HMGB2, HOMER3, HOPX, HS6ST2, HSPB1, ID2, ID3, IER3, IGFBP2, IGFBP5, IGSF10, IGSF8, IL17RD, INA, INSM1, ISL1, ITGA6, ITGAV, ITGB5, JAM2, JPH4, JUNB, KCNC2, KCNIP4, KCNJ6, KIDINS220, KLF3, KLF6, KLHDC8A, L1CAM, LAMC1, LAMP5, LGALS1, LGALS3, LGI2, LHFPL6, LHX1, LHX2, LHX9, LIFR, LIMA1, LIMCH1, LIPG, LIX1, LMCD1, LMO1, LMO2, LPAR6, LRRC17, LRRC4C, LRRN3, LRRTM3, LY6H, MAFB, MAGI1, MAGI2, MAL2, MAP3K8, MAPT, MARVELD3, MASP1, MEF2C, MEIS2, MFGE8, MFNG, MGAT4C, MGST1, MOB3B, MOXD1, MT3, MUC12, MYCBP2, MYO10, MYT1L, NALF1, NBL1, NCAM1, NDP, NDRG4, NECAB1, NEDD4L, NEFM, NEGR1, NEUROD1, NEUROD4, NEUROG1, NFIA, NHLH1, NKAIN3, NKAIN4, NKX6-1, NME3, NOS1AP, NOTCH1, NPC2, NRG1, NRN1, NRP1, NRP2, NRXN1, NRXN2, NSG1, NSG2, NTM, NTN1, NTRK2, NTRK3, NXPH1, OLFM1, OLFM2, ONECUT1, ONECUT3, OPTN, OTX2, PAQR6, PARM1, PAX6, PAX7, PBX3, PBXIP1, PCBP4, PCDH17, PCDH19, PCDH7, PCDH9, PCLO, PCP4, PCP4L1, PCSK1N, PDE4DIP, PDLIM3, PEG10, PERP, PGAP4, PGM2L1, PHLDA1, PHYHIPL, PIK3R1, PLAAT3, PLAT, PLIN3, PLK2, PLLP, PLPPR1, PLPPR2, PLS3, PLTP, PLXDC2, PLXNA2, PMP22, PON2, POU2F2, POU3F4, POU6F2, PPFIA2, PPFIBP1, PPM1K, PPP1R14C, PPP1R17, PPP2R2B, PRAG1, PREX1, PRICKLE1, PRKACB, PRKCA, PRKCB, PRRX1, PRSS23, PTCHD1, PTGER3, PTPRD, PTPRE, PTPRG, PTPRN, PTPRZ1, PTTG1, RAB13, RAB31, RAB38, RAB3A, RAB3B, RAB3C, RAC3, RALYL, RAMP1, RASD1, RASGRP1, RASSF10, RBFOX1, RBPMS, RCAN2, REEP1, RELN, RFX4, RGCC, RGS16, RGS17, RGS6, RHOJ, RIC3, RIPOR2, ROBO2, RPP25, RPS6KL1, RSPO1, RSPO3, RTN1, RUNX1T1, S100A10, S100A11, S100B, SALL3, SAMD3, SCG2, SCG3, SCG5, SCGN, SCN2A, SCN3B, SCN9A, SCRG1, SCUBE1, SDC2, SDC3, SELENOP, SEMA3C, SEMA6D, SERPINF1, SERPING1, SERPINH1, SEZ6L, SEZ6L2, SFRP1, SH3BP5, SH3GL3, SH3KBP1, SHC4, SHISA2, SHISA6, SIPA1L2, SIX3, SLA, SLC17A6, SLC18A3, SLC1A3, SLC2A3, SLC8A1, SLCO3A1, SLIT2, SMIM18, SMOC1, SNAP25, SNCA, SNCG, SNTG1, SOBP, SORBS2, SORCS1, SOX2, SOX3, SOX6, SOX9, SP8, SPARCL1, SPINT2, SPOCK1, SPRY1, SPRY2, SPRY4, SRRM4, SSTR2, ST18, ST6GALNAC5, STC1, STK17A, SV2A, SYT5, TAC1, TACC2, TAGLN, TAGLN2, TAGLN3, TBR1, TCF4, TCIM, TEAD2, TFAP2A, TFDP2, TGFB2, TGIF1, TGIF2, THSD7A, TIAM2, TLE1, TMEFF2, TMEM108, TMEM123, TMEM131L, TMEM35A, TMEM59L, TMEM98, TMX4, TNFRSF12A, TNFRSF21, TNFSF10, TNIK, TNIP3, TNNT1, TNR, TNRC6C, TP53I3, TPBG, TPD52L1, TPPP3, TRABD2A, TRH, TRIM58, TSHZ2, TSPAN5, TSPAN7, TTC9B, TUBB2A, TXNIP, UCP2, UNC5C, UTS2, VAT1, VAT1L, VCAN, VCL, VEPH1, VGF, VIPR2, VSNL1, VSTM2A, VWA3B, WFIKKN1, WLS, WNT7A, XKR4, ZBTB16, ZBTB18, ZCCHC12, ZEB2, ZFP36L1, ZIC1, ZIC2, ZIC3, ZIC4, ZNF385D, ZNF503, ZNF804A

Column: 41467_2022_33364_MOESM7_ESM.xlsx-HFB_specific_genes-CTX_7PCWs
Caption: fetal human cortex (CTX), LGE, or MGE at 7, 9, and 11 PCW8 (Fig. **4**)  Supplementary Data 4
Genes (88): ABCC4, ADAMTS18, ADRA2A, AGO1, ARHGAP44, ASB13, ATOH7, AXIN2, B3GAT2, C6orf141, CA12, CACHD1, CAPG, CDON, CELSR1, CHST10, CLVS1, COXFA4L2, DAB1, DOK6, EFHD1, EML1, ERRFI1, EZR, FREM1, FRMD6, GALNT11, GPR156, GRIA1, HECW1, HMGN3, HRK, IVNS1ABP, KCNIP3, KCNQ3, KIAA1217, KIF19, LGALS3BP, LHX2, LRIG3, LRRN1, LYPD6, MFAP4, MID1, MYO5B, MYO6, MYRIP, NAV1, NCALD, NCKAP5, NFIA, NFIB, OCA2, OTX1, PAPLN, PCSK9, PDGFC, PENK, PGPEP1, PHLDA1, PLAUR, PLCB1, PREX1, PREX2, PTPRG, RAB11FIP2, RASGRP1, RASL11B, RHBDL3, SETD7, SLC12A8, SLC13A3, SLC47A1, SLC6A15, SLCO5A1, SRGAP3, ST3GAL1, STON2, STOX1, STRA6, SVIL, TENM4, THSD1, TIFA, TMEM177, TRPC6, ZFPM2, ZNF385B

Column: 41467_2022_33364_MOESM7_ESM.xlsx-HFB_specific_genes-CTX_9PCWs
Caption: fetal human cortex (CTX), LGE, or MGE at 7, 9, and 11 PCW8 (Fig. **4**)  Supplementary Data 4
Genes (90): ABCC4, ADAMTS3, ADAMTS9, ADCYAP1, ADM2, ADRA2C, ALPK1, ARID3C, B3GAT1, C1orf115, CABP7, CACHD1, CACNA1A, CAP2, CBLN1, CDH23, CDH7, CDHR3, CDK18, CDON, CHST10, CRHR2, CSRNP1, DAB1, DIRAS3, EBF2, EFHD1, EML1, EMX2, EPB41L3, EYA2, FGF18, FRMD6, FSTL5, GLB1L2, GPR156, GPR37, HEY2, HGF, HPCA, ID2, IL34, KCNG1, KCNH3, KCNIP3, KHDRBS3, KIAA1217, LEF1, LHX2, LRIG3, MASP1, MFAP4, MYO5B, MYRIP, NCKAP5, NDST4, NFIA, NFIB, NFIC, NFIX, NHLH2, NSMF, NXPH4, PAPPA2, PCSK9, PHLDA1, PLCB1, PPP1R17, RAB26, RASL11B, RNF112, ROR1, RTN4RL2, SAXO6, SEZ6, SH3GL2, SPINK5, ST18, STOM, TIFA, TMEM163, TMEM221, TMPRSS13, TRMT9B, TRPC6, TSPO, UNC5A, ZBTB18, ZFPM2, ZNF423

Column: 41467_2022_33364_MOESM7_ESM.xlsx-HFB_specific_genes-CTX_11PCWs
Caption: fetal human cortex (CTX), LGE, or MGE at 7, 9, and 11 PCW8 (Fig. **4**)  Supplementary Data 4
Genes (83): ABCC4, ADAMTS3, ADAMTS9, ALPK1, ARID3C, B3GAT1, C1QL1, CABP7, CAP2, CDH23, CDH7, CDHR3, CDK18, CDON, CHST10, CNGA3, COL27A1, CSRNP1, CTTNBP2, EFHD1, ELL2, EML1, EMX2, EOMES, EPB41L3, EPHA7, FBN2, FGF18, GPD1L, GPR156, HEY2, HGF, IL34, KCNIP3, KCNN2, KIAA1217, LHX2, LRIG3, LRRC1, MASP1, MFAP4, MYO5B, MYRIP, NCKAP5, NEUROD4, NFIA, NFIB, NFIC, NFIX, NSMF, NXPH4, OTX1, PCSK5, PCSK9, PPARG, PPP1R17, PREX2, PRSS51, RAB26, RASL11B, RHBDL3, RNF112, SEL1L3, SETD7, SH3GL2, SHISA2, SLC24A2, SOX3, SPINK5, SPIRE1, SSX2IP, ST18, STK17A, STOM, TFAP2C, TIFA, TKTL1, TMEM221, TMPRSS13, TNS1, TSPAN18, ZBTB18, ZFPM2

Column: 41467_2022_33364_MOESM7_ESM.xlsx-HFB_specific_genes-LGE_7PCWs
Caption: fetal human cortex (CTX), LGE, or MGE at 7, 9, and 11 PCW8 (Fig. **4**)  Supplementary Data 4
Genes (78): ABTB2, ACTB, ANKFN1, APH1A, ARAP3, ATP1A1, CDC20, CDO1, CHRM4, CIMIP2C, CKB, CSPG5, CXXC5, DNAJC1, DPP7, EFEMP2, EMC9, EMD, EML3, ERF, FAM107A, FAM219A, FDFT1, FLRT1, FOXM1, FOXP1, GALP, GSTM3, GSX2, H1-10, HIRIP3, HTRA1, IFI6, ITM2C, JHY, KCNA5, LRMDA, MAP3K6, MAPK3, MEIS1, MRGBP, MYC, NEDD4L, NRG1, PAK4, PARVB, PBX3, PCBD1, PEA15, PLTP, POU3F1, PRDM16, PTP4A3, RAB31, RCAN2, RFLNB, RGS3, SALL3, SAMD1, SH3KBP1, SIX3, SLC25A18, SMDT1, SMTN, SNTA1, SNX21, TAB1, TENM3, TPM2, TRPC4, UBE2C, VAX1, VIP, VWA5B1, WDR1, WIPF3, WNT7A, ZNF467

Column: 41467_2022_33364_MOESM7_ESM.xlsx-HFB_specific_genes-LGE_9PCWs
Caption: fetal human cortex (CTX), LGE, or MGE at 7, 9, and 11 PCW8 (Fig. **4**)  Supplementary Data 4
Genes (87): ABCA10, ARAP2, C1QL4, CACNA2D3, CD247, CHRM4, CIMIP2C, CRH, CSPG5, DCBLD1, DRD3, EBF1, ELOVL6, EPHA8, F3, FAM107A, FBLN5, FLRT2, FOXP1, FOXP2, FRAS1, FUT8, GDPD5, GFRA1, GPR6, GPRIN3, GPX3, GRB14, HS6ST2, IKZF1, IRF6, JHY, KCNA1, KCNA2, KCNA5, LRMDA, LRRC9, MCHR1, MEIS1, MEIS2, MOXD1, MPPED2, MYC, NEDD4L, NPAS2, NPY1R, NRGN, NRIP1, PAX5, PBX3, PDE3A, PLEKHA2, PRKCH, PTH2R, QPCT, QRFPR, RAMP1, RARB, RCAN2, RDH10, RFLNB, ROBO1, ROBO2, RPP25, SEMA3C, SH2D5, SHTN1, SIX2, SLC30A10, SLITRK6, SMOC1, SOCS2, SORCS3, ST6GALNAC5, STRIP2, SYBU, TAC1, TGFA, TNC, TRDMT1, TSPAN9, UBE2QL1, VAT1L, VWA5B1, ZFHX4, ZNF503, ZNF521

Column: 41467_2022_33364_MOESM7_ESM.xlsx-HFB_specific_genes-LGE_11PCWs
Caption: fetal human cortex (CTX), LGE, or MGE at 7, 9, and 11 PCW8 (Fig. **4**)  Supplementary Data 4
Genes (78): ADAMTS17, ADCY8, ANKRD63, AP1M2, BRS3, C1QL4, CACNA2D3, CACNG5, CDH9, CHRM4, CHRM5, CNTN5, COBL, CSMD3, DRD1, DRD3, EBF1, EGR3, FAM135B, FGF3, FOSL2, FOXP1, GPR149, GPX3, IKZF1, INHBA, INSRR, IRF6, ISL1, KCNA1, KCNA5, KDF1, LRMDA, MEIS2, MSANTD1, MYLIP, NGEF, NPAS2, NPY1R, NRGN, NTRK1, PAK6, PDE5A, PLAAT1, POU3F1, PRKCH, PTH2R, QRFPR, RAMP1, RARB, RDH10, RELB, RFLNB, RXRG, SERTAD4, SH3RF3, SIX2, SIX3, SLC18A2, SLC35F4, SLC8A1, SMOC1, SMOC2, STK32A, STRIP2, SV2B, SYBU, TAC1, TGFA, THRB, TPD52L1, TSHZ2, TSPAN9, VIP, VIPR2, WFDC2, WNT11, ZNF503

Column: 41467_2022_33364_MOESM7_ESM.xlsx-HFB_specific_genes-MGE_7PCWs
Caption: fetal human cortex (CTX), LGE, or MGE at 7, 9, and 11 PCW8 (Fig. **4**)  Supplementary Data 4
Genes (73): ADGRL3, AGTR1, AHSG, AKNAD1, ALCAM, ATP1B3, BTG2, CCDC88A, CXXC4, DIO3, DIPK1C, DNAH1, DNAH5, EGFL6, ELF2, FGFBP3, FOXD2, GAD1, GHR, GRIA4, GRIK3, GSX1, IGSF1, ILDR2, IRX1, JAZF1, KAT2B, KCND3, KIZ, KLHL13, LHX6, LMO1, LRP2, LSAMP, MBIP, MCC, NEGR1, NKX2-1, NPAS1, NR2F1, NTN4, OLIG1, OLIG2, OMG, OTX2, PCDH19, PCDH8, PDLIM3, PDLIM5, PLS3, PTCH1, RAB3IP, RAI2, RIC3, RIPOR2, SCN3A, SERPINB9, SGCG, SLC18A3, SLITRK2, SOX6, SPECC1, TFDP2, TMCC3, TRIM71, TRIM9, TRPM8, TTYH2, UNC5D, WFDC1, WWTR1, ZDHHC22, ZSWIM5

Column: 41467_2022_33364_MOESM7_ESM.xlsx-HFB_specific_genes-MGE_9PCWs
Caption: fetal human cortex (CTX), LGE, or MGE at 7, 9, and 11 PCW8 (Fig. **4**)  Supplementary Data 4
Genes (82): ADAMTSL1, AFF2, AMOT, ANGPT1, ANKRD6, BEST3, BTG2, CAPN2, CAPS2, CD14, CEMIP2, CNTN6, COL5A2, CRB1, DGKB, ECEL1, EFNA5, FAT1, FBXW7, FIBIN, GALNT14, GHR, GLCCI1, GREB1L, GRIA4, GRM8, GSX1, HAS2, HSD17B11, IGSF1, ILDR2, IRF8, JAG1, KAT7, KCND3, KIZ, LHX6, LITAF, LMO1, LRP2, MBIP, MBOAT1, MCC, MGST1, NHSL2, NKX2-1, NTN4, NXPH1, OLIG2, PCDH17, PLA2R1, PLS3, PYGL, RAB3IP, RASD2, RFTN1, SACS, SCN7A, SCUBE3, SLC44A1, SLIT2, SORCS2, SOX6, SP5, SPARCL1, SPART, SPECC1, SPON1, STXBP5L, TFDP2, TIAM1, TLL2, TMEM123, TP53BP2, TRIM9, UACA, WFDC1, WT1, WWTR1, ZDHHC22, ZNF536, ZSWIM5

Column: 41467_2022_33364_MOESM7_ESM.xlsx-HFB_specific_genes-MGE_11PCWs
Caption: fetal human cortex (CTX), LGE, or MGE at 7, 9, and 11 PCW8 (Fig. **4**)  Supplementary Data 4
Genes (76): ABAT, ABI3BP, AFF2, AKNAD1, ANGPT1, AOPEP, BEND7, BEST3, CLDN19, CNTN6, DDAH1, DGKB, DLL3, DOCK11, EFNA5, ERO1B, FOXD2, FREM2, GABRA2, GHR, GREB1L, GRIA4, GSX1, HELT, IGSF1, KAT2B, KIZ, KLHL13, LGR4, LHX6, LITAF, LMO1, LONRF3, LRP2BP, MAP3K20, MAST4, MBIP, MBOAT1, MCC, MGARP, MGST1, MMP14, NKD1, NKX2-1, NKX6-2, NTN4, NTNG1, OLIG1, OLIG2, OXCT2, PDLIM3, PLA2R1, PLS3, PLXNB3, PMAIP1, PRSS23, PYGL, SACS, SHH, SLC44A1, SOX6, SPARC, SPARCL1, SPECC1, SPON1, STXBP5L, TCF7L2, TIAM1, TMEM255A, TRIM9, WT1, WWTR1, ZC3HAV1, ZHX2, ZNF536, ZSWIM5

Column: 41467_2022_33364_MOESM7_ESM.xlsx-scores_wilcoxon_1_MONTH_ORG-EN1_n
Caption: fetal human cortex (CTX), LGE, or MGE at 7, 9, and 11 PCW8 (Fig. **4**)  Supplementary Data 4
Genes (973): ABAT, ABHD14A, ABRACL, ACAT2, ACOT7, ACSL3, ACSL4, ACTB, ACTL6B, ACTR10, ACYP1, ADCY2, ADCYAP1, ADGRG1, ADGRL1, ADISSP, AFAP1, AFF4, AGAP1, AHI1, AK1, AKAP12, AKAP6, AKAP9, AKIRIN1, AKIRIN2, ALCAM, AMER2, ANK3, ANKRD12, ANKRD46, ANKS1B, ANTKMT, AP1S1, AP1S2, AP2B1, AP2M1, APBB1, APBB3, APC, APC2, APLP1, APOO, APP, AR, ARF3, ARG2, ARHGDIA, ARHGEF12, ARHGEF9, ARID4A, ARL16, ARL3, ARL4C, ARL6IP5, ARL8A, ARMCX3, ARPC1A, ARPC2, ARPC3, ARPC5, ARPP19, ASAH1, ASB8, ASGR1, ASXL3, ATAT1, ATCAY, ATL1, ATOSB, ATOX1, ATP1A3, ATP1B1, ATP5F1E, ATP5IF1, ATP5MC3, ATP5MK, ATP5PF, ATP5PO, ATP6V0B, ATP6V0D1, ATP6V0E2, ATP6V1A, ATP6V1B2, ATP6V1D, ATP6V1F, ATP6V1G1, ATP6V1G2, ATP6V1H, ATP8A2, ATRX, AUTS2, B4GALNT1, BAALC, BAD, BAG6, BASP1, BDP1, BEX1, BEX2, BEX4, BEX5, BLCAP, BLOC1S2, BMERB1, BMP3, BRD4, BRINP1, BRINP2, BRK1, BRWD1, BTBD10, BTBD3, BTBD8, BTF3L4, BTG2, BUD31, BZW2, C1QTNF4, C1orf122, C1orf216, C1orf50, C1orf53, C20orf96, C22orf42, C2orf15, CA10, CACFD1, CACNA1E, CACNA2D1, CACNB3, CADM2, CADM3, CALB2, CALM1, CALM2, CALM3, CAMK2N1, CAPN1, CBLB, CBR4, CBX5, CCDC112, CCDC157, CCDC167, CCDC184, CCDC186, CCDC28B, CCDC30, CCDC82, CCDC85A, CCNI, CCSER1, CCSER2, CD200, CD24, CDC42, CDH12, CDH18, CDK5R1, CDK8, CDKN2D, CELF3, CELF4, CELF5, CENPV, CEP126, CEP15, CEP170, CEP89, CERS6, CFAP298, CFAP36, CFAP90, CFDP1, CFL1, CHD4, CHD9, CHGA, CHGB, CHL1, CHN1, CHN2, CHST8, CIAO2B, CIBAR1, CIRBP, CISD1, CLASP1, CLASP2, CLCN3, CLIP1, CLMP, CLTB, CMAS, CMIP, CMPK1, CNGB1, CNIH2, CNR1, CNRIP1, CNTN2, COA8, COMMD9, CORO1A, COX17, COX20, COX5A, COX6A1, COX7A2, COX7B, COX8A, CPE, CPEB4, CRIP2, CRMP1, CSDE1, CSNK1E, CSRNP3, CTTNBP2NL, CTXN1, CUTA, CXADR, CXXC5, CYB5A, CYB5D2, CYCS, CYTH2, DAAM1, DACH1, DACH2, DBN1, DCC, DCLK1, DCTN1, DCTN3, DCX, DDAH2, DEAF1, DENND1B, DENND6B, DGUOK, DHCR24, DICER1, DIO3, DISP2, DLG2, DLG4, DLGAP4, DLL3, DMTN, DNAJA1, DNAJB6, DNAJC12, DNAL4, DNM1, DNMT3A, DPCD, DPF1, DPY30, DPYSL2, DPYSL3, DPYSL5, DRAP1, DRAXIN, DST, DSTN, DTD1, DUSP1, DYNC1H1, DYNC1I2, DYNC1LI1, DYNLL1, DYNLRB1, DYNLT1, DYNLT2B, DZIP3, EBF1, EBP, EFHC1, EFNA3, EFNB3, EGR1, EIF1, EIF1B, EIF4E, EIF4G2, ELAVL2, ELAVL3, ELAVL4, ELOB, ELOVL6, EMC4, EMC7, EMX2, ENHO, ENO2, EOMES, EPB41, EPB41L3, EPC1, EPCIP, EPHA3, EPHB1, EPS8L1, ERC1, ERG28, EVL, FABP5, FADS1, FAIM2, FAM131A, FAM161A, FAM177A1, FAM219A, FAM229B, FAM241B, FAM89B, FBXL2, FDFT1, FDPS, FGF13, FGF14, FHL1, FKBP1A, FLOT1, FNBP1L, FOS, FSCN1, FSD1, FSTL5, FTH1, FTL, FXYD6, FXYD7, FYN, G3BP2, GABARAPL2, GABRA2, GABRB3, GAP43, GDAP1, GDAP1L1, GDI1, GET1, GFOD2, GLRX, GNAI1, GNAO1, GNAQ, GNAS, GNB1, GNB2, GNG2, GNG3, GNG4, GNG8, GPC2, GPM6A, GPR153, GPR161, GPR162, GPR176, GRB2, GRID2, GRM7, GSE1, GSK3B, GSTA4, GTF2I, GTF3A, GUK1, H2BC21, H3-3A, H3-3B, HAGH, HCFC1R1, HCRT, HDAC2, HECTD4, HERC1, HERC2, HINT3, HMGCR, HMGCS1, HPCAL1, HRAS, HS6ST3, HSD11B1L, HSDL1, HSP90AA1, HSPBP1, IDI1, IDS, IER2, IFT22, INA, INIP, INSIG1, INSM1, INSM2, IP6K2, IQCE, ISLR2, JAKMIP2, JAZF1, JPH4, JPT1, JTB, JUN, JUNB, JUND, KALRN, KCTD13, KDM1A, KHDRBS3, KIAA0232, KIAA0930, KIDINS220, KIF1A, KIF1B, KIF21A, KIF2A, KIF3A, KIF3C, KIF5A, KIF5C, KIFAP3, KLC1, KLF6, KLF7, KLHDC8B, KLHDC9, KLHL23, KMT2E, KRABD5, KRAS, KSR2, LAGE3, LCOR, LDOC1, LEMD1, LHX1, LHX2, LHX5, LHX9, LIMD2, LIN28B, LIN7B, LINGO1, LINGO2, LNPK, LPIN1, LRRIQ1, LRRN3, LSM10, LTAP1, LY6H, LYSMD2, LYST, MACO1, MAGI2, MAP1A, MAP1B, MAP1LC3A, MAP2, MAP4, MAP4K4, MAP6, MAP7D1, MAPK10, MAPK6, MAPK8, MAPK8IP1, MAPRE2, MAPRE3, MAPT, MARCKS, MARCKSL1, MCRIP1, MDGA1, MDH2, MEAF6, MEIS3, MEX3A, MGAT4C, MIDN, MIEN1, MINDY2, MINDY3, MKRN1, MLLT1, MLLT11, MMD, MOB4, MORF4L1, MORF4L2, MORN2, MPC2, MPHOSPH8, MPP3, MRAS, MRPL41, MRPS6, MSMO1, MSRB2, MT-ATP6, MT-CYB, MT-ND2, MTCL2, MTMR4, MTMR9, MTSS1, MTURN, MTUS1, MTX2, MVD, MYCBP2, MYL6, MYL6B, MYO16, MYO5A, MYT1L, NAA10, NACAD, NAP1L3, NAP1L5, NARF, NAV1, NBDY, NBEA, NCAM1, NDN, NDRG4, NDUFA3, NDUFA5, NDUFA8, NDUFB10, NDUFB11, NDUFB2, NDUFB4, NDUFB7, NDUFB8, NDUFB9, NDUFC2, NDUFS5, NDUFS7, NECAB1, NECAP1, NEFL, NEFM, NEO1, NFASC, NFU1, NHLH2, NICOL1, NLGN4X, NLN, NLRP1, NMNAT2, NNAT, NOVA1, NPAS4, NPDC1, NREP, NRIP3, NRN1, NRP1, NRSN1, NRXN1, NSD3, NSG1, NSG2, NT5C2, NT5C3B, NTS, NUDT3, NYAP1, OAZ1, OAZ2, OCIAD2, ODF2L, OLFM1, OLFM2, ONECUT1, ONECUT2, OPCML, OPTN, ORAI2, P4HTM, PAFAH1B1, PAFAH1B3, PAK2, PAK3, PAK5, PALM, PAM, PAPSS1, PARP6, PBRM1, PBX1, PCBP4, PCDH17, PCDH9, PCLO, PCMT1, PCP4L1, PCSK1, PCSK1N, PCSK2, PDE1A, PDE4DIP, PEA15, PEG10, PEPD, PFDN2, PFDN4, PGAP4, PGM2L1, PHACTR1, PHACTR3, PHYHIPL, PIANP, PIAS1, PIERCE1, PIGP, PIK3R1, PIN1, PIP4P2, PJA2, PKIA, PKIG, PLD3, PLEKHJ1, PLEKHO1, PLPPR2, PLPPR3, PMM1, PMVK, PNMA2, PNMA8A, PNPLA8, PODXL2, POLB, POU2F2, PPFIA2, PPP1R14C, PPP1R15A, PPP1R17, PPP1R18, PPP1R1A, PPP1R2, PPP2R2B, PPP2R2C, PPP2R5B, PPP3CB, PRAF2, PRDX5, PRKAR1A, PRKAR2A, PRKAR2B, PRKCZ, PRKRA, PRKX, PRPSAP2, PRRT2, PRXL2A, PSMA7, PSMD14, PTBP3, PTGER3, PTMA, PTMS, PTP4A2, PTPN5, PTPRE, PTPRN, PTPRO, PTPRR, PTS, R3HDM4, RAB11FIP2, RAB1A, RAB2A, RAB33A, RAB3A, RAB3C, RAB40B, RAB6A, RAB6B, RAB7A, RAB9B, RABAC1, RABEP1, RABIF, RAC3, RALA, RALGAPA1, RALYL, RASGRP1, RBFOX2, RBP1, RCAN2, REEP1, REEP2, RELN, REM2, RERE, RFK, RFTN1, RGMB, RGS17, RHBDD2, RHOB, RIIAD1, RIMS1, RIMS2, RND2, RNF10, RNF11, RNF115, RNF24, ROBO1, ROGDI, RORB, RPS6KA2, RPS6KL1, RSBN1L, RSF1, RSPO3, RTL8C, RTN1, RTN3, RTN4, RUFY2, RUFY3, RUNDC3A, RUNDC3B, RUNX1T1, SAMD11, SAMD14, SAMD3, SAMD5, SARAF, SBK1, SBNO1, SCAND1, SCAPER, SCD, SCG2, SCG3, SCG5, SCN2A, SCN3A, SCN3B, SCN9A, SCOC, SDC3, SEC11C, SEC62, SELENOT, SERINC1, SERP2, SEZ6L2, SH3BP5, SH3GL2, SH3GL3, SH3GLB1, SHOC2, SIRT2, SKA2, SKIL, SLC17A6, SLC22A17, SLC25A4, SLC2A13, SLC35E2B, SLC37A1, SLC38A1, SLC4A8, SLC8A1, SLF1, SLIT1, SMAP2, SMARCA4, SMARCC2, SMARCD3, SMARCE1, SMCO4, SMDT1, SMIM14, SMIM18, SMIM29, SMPD3, SNAP25, SNCA, SNCG, SNN, SNRNP35, SNRPN, SNX4, SOBP, SORBS2, SOX4, SPATS2, SPOCK2, SPTAN1, SPTBN1, SQLE, SRD5A1, SRGAP1, SRPK2, SRRM3, SRSF8, SSBP3, SSBP4, SSU72, ST7, STARD3NL, STMN1, STMN2, STMN3, STMN4, STMP1, STRBP, STRN4, STX12, STX1A, STXBP1, SUMO2, SUSD4, SV2A, SVBP, SYN1, SYNRG, SYP, SYT1, SYT13, SYT14, SYT4, SYT5, SYT7, TACC2, TAF9, TAFA2, TAGLN3, TAOK3, TBCB, TBCC, TBR1, TCAF1, TCEAL2, TCEAL3, TCEAL4, TCEAL7, TERF2IP, THRA, THTPA, TIMM17B, TINF2, TLCD3B, TM7SF2, TMEM108, TMEM14A, TMEM160, TMEM163, TMEM169, TMEM178A, TMEM196, TMEM200A, TMEM35A, TMEM59, TMEM59L, TMEM9B, TMOD2, TMSB10, TMSB15A, TMSB4X, TMTC1, TMTC4, TMX4, TNIK, TNIP3, TNPO1, TNRC6C, TP53BP1, TPPP3, TRAK1, TRAPPC1, TRH, TRIM2, TRIM36, TSC22D1, TSC22D3, TSG101, TSPAN13, TSPAN7, TSPYL4, TTC3, TTC9B, TTLL7, TUBA1A, TUBB, TUBB2A, TUBB2B, TUBB4A, TUBGCP4, TULP4, TUSC3, TUT4, TXN, UBC, UBE2B, UBE2D1, UBE2D2, UBE2E2, UBE2E3, UBE2L6, UBE2S, UBE3A, UBTF, UCHL1, UNC13A, UQCC6, USP22, VAMP2, VAT1, VAT1L, VBP1, VDAC3, VGF, VOPP1, VPS26B, VPS28, VPS29, VSTM2B, VWA5A, WASF1, WNK3, WSB2, XKR4, XPR1, YPEL1, YWHAE, YWHAG, YWHAH, YWHAQ, YWHAZ, ZBED11, ZBTB38, ZBTB7C, ZC2HC1A, ZC3H13, ZCCHC12, ZCCHC18, ZFAND5, ZFHX3, ZFHX4, ZFP90, ZFR2, ZFYVE9, ZIC2, ZMAT2, ZNF428, ZNF462, ZNF493, ZNF583, ZNF608, ZNF688, ZNF738, ZNF821, ZNRF1, ZSCAN9

Column: 41467_2022_33364_MOESM7_ESM.xlsx-scores_wilcoxon_1_MONTH_ORG-EN2_n
Caption: fetal human cortex (CTX), LGE, or MGE at 7, 9, and 11 PCW8 (Fig. **4**)  Supplementary Data 4
Genes (968): AAK1, AASDHPPT, ABHD14A, ABI2, ABLIM1, ACAT2, ACHE, ACOT7, ACTL6B, ACYP1, ADCY2, ADCYAP1, ADGRL1, ADIPOR1, AGPAT1, AHI1, AK1, AKAP12, AKAP6, AKAP9, AKIP1, ALKBH7, AMER2, AMPH, ANAPC11, ANAPC13, ANK3, ANKRD12, ANKRD13C, ANKRD46, ANKS1B, ANTKMT, AP1S1, AP1S2, AP2M1, AP2S1, AP3D1, AP3S1, APBB1, APC2, APLP1, APOO, ARF3, ARFGEF3, ARG2, ARHGDIG, ARHGEF10L, ARHGEF12, ARID4A, ARL16, ARL3, ARL4C, ARL6IP4, ARL6IP5, ARL8A, ARMCX3, ARPC2, ARPC5, ARPC5L, ARPP21, ASAH1, ASGR1, ASIC4, ASPHD1, ATAD1, ATCAY, ATE1, ATG10, ATL1, ATOX1, ATP13A2, ATP1A3, ATP1B1, ATP2B1, ATP5F1D, ATP5F1E, ATP5IF1, ATP5MC1, ATP5MC3, ATP5MJ, ATP5MK, ATP5PF, ATP6V0A1, ATP6V0B, ATP6V0D1, ATP6V0E2, ATP6V1A, ATP6V1B2, ATP6V1D, ATP6V1F, ATP6V1G1, ATP6V1G2, ATP8A2, ATP9A, AURKAIP1, AUTS2, B4GALNT1, B4GAT1, BAALC, BASP1, BBLN, BCL2L11, BDP1, BEX1, BEX2, BEX3, BEX4, BEX5, BIN1, BLCAP, BLOC1S2, BMERB1, BRINP1, BRINP2, BRK1, BTBD10, BTBD8, BTF3L4, C11orf87, C12orf76, C15orf61, C1QTNF4, C1orf122, C1orf216, C1orf52, C22orf42, C2orf80, CA11, CACNB3, CACNG8, CACYBP, CADM2, CADPS, CALM1, CALM2, CALM3, CALY, CAMK1, CAMK2B, CAMK2N1, CAMK4, CASP3, CBFB, CBX5, CBX6, CCDC112, CCDC136, CCDC181, CCDC184, CCDC186, CCDC28B, CCDC50, CCDC82, CCDC85B, CCDC88A, CCNI, CCSER1, CCSER2, CD200, CD24, CD47, CDC42, CDH18, CDK5R1, CDK5R2, CDKN2D, CDS2, CELF4, CELF5, CENPV, CEP126, CEP15, CEP170, CES4A, CFAP298, CFAP36, CFDP1, CHCHD10, CHCHD6, CHD5, CHD9, CHGA, CHGB, CHN1, CHN2, CHST1, CHST8, CIAO2B, CIRBP, CISD1, CISD2, CITED1, CLASP1, CLASP2, CLIC1, CLPP, CLTB, CLU, CLVS1, CMAS, CMC2, CMIP, CNRIP1, CNTNAP2, COA3, COA8, COL6A1, COMMD9, COPS3, COPS5, CORO1A, COX14, COX17, COX20, COX5A, COX5B, COX6A1, COX6C, COX7A2, COX7B, COX8A, CPE, CRABP1, CREB3, CSNK1E, CSTB, CSTF3, CTBP2, CTH, CTNNBL1, CTXN1, CUTA, CXADR, CXXC5, CYB5D2, CYCS, CYLD, CYRIB, DAAM1, DACH2, DBNDD1, DCC, DCK, DCLK1, DCX, DENND1B, DGUOK, DICER1, DIO3, DKK3, DLG5, DLL3, DMTN, DNAJB6, DNAJC12, DNAJC7, DNM1L, DNM3, DOK5, DPP6, DPY30, DPYSL2, DPYSL3, DR1, DRAP1, DSEL, DST, DSTN, DTD1, DTNA, DUSP1, DUSP8, DYNC1H1, DYNLL1, DYNLRB1, DYNLT1, DYNLT2B, DZIP3, EEA1, EFHC1, EFNB3, EFR3B, EGR1, EIF1, EIF1B, EIF4E, EIF4G2, EIF5A, ELAVL2, ELAVL3, ELAVL4, ELMO1, ELOB, EMC7, EMX2, ENHO, ENO2, ENOPH1, EPB41L1, EPC1, EPCIP, ERC1, ETS2, ETV4, EVL, EXOG, F12, FABP3, FABP5, FAIM2, FAM131A, FAM133A, FAM13C, FAM171B, FAM177A1, FAM216A, FAM219A, FAM219B, FAM229B, FAM241B, FBXL15, FBXW11, FBXW7, FGF13, FGF14, FGFR1, FIBP, FIS1, FKBP1A, FKBP1B, FKBP8, FOS, FOXP1, FRRS1L, FSD1, FTH1, FUCA1, FXYD6, FXYD7, G3BP2, GABARAPL2, GABBR1, GABRA2, GABRB3, GABRG2, GALNT11, GALNTL6, GALR1, GAP43, GCHFR, GDAP1L1, GDI1, GET1, GFOD2, GLRX, GNAI1, GNAL, GNAO1, GNAQ, GNAS, GNB1, GNB2, GNG2, GNG3, GNG4, GPBP1, GPC2, GPM6A, GPR162, GPRASP2, GPX4, GRB2, GRIA2, GRIA4, GRID2, GRP, GSE1, GTF3A, GUK1, H3-3B, HAGH, HAX1, HCFC1R1, HINT3, HLA-DRB1, HMGCR, HMOX2, HOOK2, HPCAL1, HPCAL4, HRAS, HSDL1, HSP90AA1, IDI1, IDS, IER2, IFRD1, IFT57, IGSF21, INA, INAFM1, INIP, INPP5F, IP6K2, IPCEF1, ISCA1, ISCU, ITGB1BP1, JAKMIP2, JAZF1, JPH4, JPT1, JUN, JUNB, JUND, KCNC2, KCNIP1, KCNIP4, KCNJ6, KGD4, KHDRBS3, KIAA0232, KIAA0930, KIAA1191, KIDINS220, KIF1A, KIF1B, KIF21A, KIF2A, KIF3A, KIF3B, KIF3C, KIF5A, KIF5C, KIFAP3, KIFC3, KLC1, KLC2, KLF3, KLF6, KLHL4, KLHL42, KRAS, LAGE3, LAMTOR4, LARP1, LBH, LCOR, LDOC1, LHFPL6, LHX1, LIN7A, LIN7B, LMO2, LRATD1, LRRN3, LRRTM4, LSM10, LTAP1, LUZP2, LY6E, LY6H, LYSMD2, LYST, MAD2L2, MAFB, MAGEH1, MAL2, MAP1A, MAP1B, MAP1LC3A, MAP2, MAP2K4, MAP4, MAP6, MAP7D1, MAPK1IP1L, MAPK8IP1, MAPRE2, MAPRE3, MAPT, MARK3, MAZ, MBP, MDH1, MEAF6, MED10, MEIS3, METTL5, MICOS13, MINDY2, MKRN1, MLLT11, MMD, MMP24OS, MOAP1, MORF4L1, MORF4L2, MOSMO, MPC2, MPHOSPH8, MPP3, MRAS, MRFAP1, MRPL32, MRPL34, MRPL54, MRPS34, MRPS6, MSRB2, MT-ATP6, MT-CO1, MT-CYB, MT-ND1, MT-ND2, MT-ND4, MT-ND5, MTSS1, MTURN, MYCBP2, MYL12B, MYL6, MYO5A, MZT2A, MZT2B, NAA10, NAA15, NACAD, NALF1, NAP1L3, NAP1L5, NAPB, NBDY, NBEA, NCAM1, NDFIP1, NDRG4, NDST4, NDUFA12, NDUFA3, NDUFA5, NDUFA8, NDUFAB1, NDUFB10, NDUFB2, NDUFB4, NDUFB6, NDUFB7, NDUFB8, NDUFB9, NDUFC2, NDUFS5, NDUFS6, NDUFS7, NDUFS8, NDUFV3, NEBL, NECAB1, NECAP1, NEFL, NEFM, NEGR1, NFASC, NFU1, NICOL1, NLRP1, NME3, NNAT, NOP10, NOPCHAP1, NOVA1, NPDC1, NPTX2, NRG1, NRIP3, NRN1, NRP1, NRP2, NRSN2, NRXN1, NRXN2, NSD3, NSG1, NSG2, NT5C3B, NTS, NUDT3, OAZ1, OAZ2, OCIAD1, OCIAD2, OLFM1, OLFM2, ONECUT1, ONECUT2, ONECUT3, OPTN, ORAI2, P4HTM, PACRG, PAFAH1B1, PAFAH1B3, PAK2, PAK3, PAK5, PALM, PAM, PANK2, PARD6A, PARK7, PARP6, PBX1, PCBD1, PCDH11X, PCDH17, PCDH9, PCLO, PCMT1, PCSK1, PCSK1N, PCSK2, PDE4DIP, PEG10, PFDN2, PFDN4, PGAP1, PGAP4, PGM2L1, PGRMC1, PHACTR3, PIGP, PIGX, PIK3R1, PIN1, PIN4, PIP4P2, PITHD1, PJA2, PKIA, PKIB, PKIG, PLD3, PLEKHA1, PLPPR1, PLPPR2, PLPPR3, PLXNA4, PNMA8A, PNPLA8, PODXL2, POLB, POLR2I, POLR2K, POLR3GL, POMGNT1, POMP, POP7, PPDPF, PPFIA2, PPM1B, PPM1K, PPP1R11, PPP1R17, PPP1R1A, PPP1R9A, PPP2R2B, PPP2R5B, PPP2R5E, PRAF2, PRDX5, PREPL, PRKACB, PRKAR1A, PRKAR2A, PRKAR2B, PRKCB, PRKRA, PRR7, PSMB5, PSMD12, PSMD14, PTBP2, PTGER3, PTGFR, PTPRA, PTPRE, PTPRN, PTPRO, PTPRS, PTS, R3HDM4, RAB11A, RAB11FIP2, RAB1A, RAB2A, RAB33A, RAB3A, RAB3B, RAB6A, RAB7A, RAB9B, RABAC1, RABEP1, RABGAP1L, RABIF, RAC3, RALA, RALYL, RASAL2, RBFOX2, RBP1, RCAN2, REEP1, REEP2, REEP5, RELL2, RELN, RERE, RET, RETREG1, RETREG2, REX1BD, RFK, RFTN1, RGL2, RGS17, RGS2, RHBDD2, RHOB, RIIAD1, RIMS1, RIMS2, RND2, RNF11, RNF115, RNF152, RNF175, RNF7, RPS6KA2, RPS6KL1, RPUSD3, RSBN1L, RTN1, RTN2, RTN4, RUFY2, RUFY3, RUNDC3A, RUNDC3B, SAMD14, SAMD3, SARAF, SBNO1, SCAMP5, SCAPER, SCCPDH, SCG2, SCG3, SCG5, SCN2A, SCN3A, SCN3B, SCN9A, SCOC, SDC2, SDC3, SEC11C, SEC62, SELENOT, SELENOW, SENP6, SERINC1, SERINC3, SERP2, SERPINI1, SET, SEZ6L, SEZ6L2, SFXN3, SH3BP5, SH3GL3, SH3GLB1, SH3KBP1, SHC3, SHC4, SHISA4, SHISAL2A, SHTN1, SIPA1L2, SKIL, SLC17A6, SLC22A17, SLC25A33, SLC25A4, SLC37A1, SLC4A3, SLC50A1, SLC8A1, SMAP1, SMDT1, SMIM10L1, SMIM14, SMIM18, SMIM29, SMS, SMYD3, SNAP25, SNAPC5, SNCA, SNCG, SNRPN, SNU13, SNX10, SOBP, SORBS2, SPATS2, SPCS1, SPINT2, SPOCK1, SPOCK2, SPTAN1, SPTBN1, SRPK2, SRRM3, SRRM4, SRSF8, SSBP3, SSBP4, SSTR2, SSU72, ST3GAL5, STARD3NL, STC1, STMN1, STMN2, STMN3, STMN4, STRAP, STX12, STX3, STXBP1, SUB1, SUGT1, SUSD4, SV2A, SVBP, SVIP, SYBU, SYN1, SYNE1, SYP, SYT1, SYT13, SYT2, SYT4, SYT5, TACC2, TAF9, TAFA2, TAGLN3, TAOK3, TBCA, TBCB, TBR1, TCAF1, TCEAL2, TCEAL3, TCEAL4, TCEAL7, TCEAL8, TENM1, TENT5A, TERF2IP, TIPRL, TLCD3B, TLE5, TM2D3, TM7SF2, TMEM126A, TMEM14A, TMEM160, TMEM163, TMEM196, TMEM208, TMEM35A, TMEM59L, TMOD2, TMSB10, TMTC1, TMX4, TNFRSF21, TNIK, TNKS, TNRC6C, TOMM70, TP53BP1, TRAPPC1, TRH, TRIM2, TSC22D3, TSG101, TSPAN2, TSPAN7, TSTD1, TTC3, TTC9B, TUBA1A, TUBB2A, TULP4, TUSC3, TUT4, TXN, UBC, UBE2B, UBE2D4, UBE2E2, UBE2E3, UBE2K, UBE2R2, UBE2S, UBE2V2, UBL3, UCHL1, UNC13C, UNC5D, UQCC6, UQCR10, UQCRFS1, UROS, USP11, UTS2, VAMP2, VAPA, VAT1, VAT1L, VBP1, VDAC3, VGF, VPS28, VPS29, VSNL1, VSTM2B, VTI1B, VWA5A, WASF1, WBP2, WNK3, WSB2, XKR4, XPR1, YPEL3, YWHAB, YWHAG, YWHAH, YWHAQ, YWHAZ, ZBTB38, ZC2HC1A, ZC3H15, ZCCHC12, ZFP90, ZFYVE9, ZNF428, ZNF608, ZNF704, ZNHIT1, ZNRF1, ZYG11B
